Paper: PMC5930450
Gene lists read by software from the paper's tables and supplementary files (Rummagene). Names were converted to human gene symbols, whatever the organism studied; row order is not kept.

Column: CG-19-289.nxml--Unnamed_0
Caption: **2**  Common TFs comparing significant modules between lean and obese sub-networks.Text colors of modules´ names correspond to their color. Colored TFs are hub-TFs of the module corresponding to its color. Expression values in bold indicate differential expression of the same TF between two different sub-networks. Cell colors indicate differential expression values: red - up regulation, green - down regulation-RARGRP11-644F5.10PAX9ZNF404ZNF618ZFP64GTF2IFHL2NPRL2CBX8PHF14
Genes (10): CBX8, FHL2, GTF2I, NPRL2, PAX9, PHF14, RARG, ZFP64, ZNF404, ZNF618
